Paper: PMC2394771
Gene lists read by software from the paper's tables and supplementary files (Rummagene). Names were converted to human gene symbols, whatever the organism studied; row order is not kept.

Column: gb-2007-8-6-r120-S5.xls-Sheet1-UG_Symbol
Caption: highlighted in yellow. Additional data file 4 lists Expression array data. Additional data file **5**  Additional data file 5Expression of genes mapping in amplicons in 12 methotrexate resistant cell lines  Click here for file
Genes (333): ABCA2 ABCC5 ABL1 ACAP2 ACP4 ADAMTS13 AGPAT2 AHSG ALG3 ALKAL2 ANGPT1 ANXA13 AP2A1 AP2M1 APC2 ASAP1 ASS1 ATAD2 ATF5 ATP11B AZIN1 B3GNT5 BAALC BARHL1 BAX BCAT2 BCL2L12 BCL6 BDH1 BHLHE40 BICRA BRD3 C8G CA11 CABP5 CACFD1 CACNA1B CALB1 CAPN1 CARD8 CARD9 CAV3 CCNE2 CD33 CD37 CDH17 CEACAM1 CEACAM8 CEL CHL1 CHRD CLCN2 CLDN1 CLDN16 CLEC11A CLIC3 CNTN4 CNTN6 COL14A1 COL5A1 COLEC10 COX6C CPQ CRX CRYGS CYTH2 DBH DBP DCUN1D1 DDX31 DECR1 DGKG DHDH DKKL1 DLG1 DNAJB11 DPP7 DPYS DVL3 EBAG9 ECE2 EDF1 EHD2 EHHADH EIF2B5 EIF3E EIF3H EIF4A2 EIF4G1 ELSPBP1 EMC2 EMP3 ENPP2 ENTPD2 ENTR1 EPHB3 ETFB ETV5 EXT1 FCGRT FCN1 FCN2 FETUB FGF12 FGF21 FLT3LG FPR1 FPR2 FPR3 FSBP FUBP3 FUT1 FUT2 FUT7 FZD6 GEM GFI1B GP5 GPR32 GRIN1 GRIN2D GRM7 GRWD1 GSDMC GTF3C4 GTF3C5 GYS1 HAS1 HAS2 HES1 HRC HRG IL1RAP IL5RA INPP5E IRF3 ITPR1 KCNA7 KCNC3 KCNJ14 KCNS2 KCNV1 KDELR1 KLF10 KLK1 KLK10 KLK11 KLK13 KLK14 KLK15 KLK2 KLK3 KLK4 KLK5 KLK6 KLK7 KLK8 KNG1 KRIT1 LAMC3 LAMP3 LAPTM4B LCN1 LHB LHX3 LIG1 LIM2 LMCD1 LMLN LONP1 LPP MAGEF1 MAL2 MAN1B1 MAP3K13 MASP1 MATN2 MCCC1 MED22 MED25 MELTF MRPL13 MRPS2 MTBP MUC4 MYBPC2 MYC NCALD NCBP2 NCS1 NDUFB9 NKG7 NOP53 NOSIP NOTCH1 NOXA1 NPBWR1 NPDC1 NR1H2 NTF4 NUCB1 NUDCD1 NUP214 NUP62 ODF1 OLFM1 OPA1 OPRK1 OSGIN2 OSR2 OXTR PABPC1 PAEP PAK2 PARL PCYT1A PDP1 PGLYRP1 PHPT1 PLA2G4C PLAAT1 PLEKHA4 PLXNA1 PNKP POLD1 POLR2H POLR2K POMT1 PPFIA3 PPP1R15A PPP1R26 PPP2R1A PPP4R2 PPP5C PRDM12 PRMT1 PRR12 PRRC2B PRRG2 PSG11 PSG6 PSMD2 PTDSS1 PTGDS PTOV1 RAD18 RAD21 RAD54B RALGDS RFC4 RIDA RIPK2 RNF139 RPL13A RPL18 RPL39L RRAS RRM2B RTP4 RUBCN RUNX1T1 RUVBL2 RXRA SARDH SDC2 SEC16A SELENOW SETMAR SHANK1 SIGLEC10 SIGLEC11 SIGLEC5 SIGLEC6 SIGLEC7 SIGLEC8 SIGLEC9 SIGLECL1 SLC17A7 SLC26A7 SLC2A6 SLC6A16 SNAPC4 SNRNP70 SNTB1 SNTG1 SPACA9 SPAG1 SPHK2 SPIB SQLE SRGAP3 SSNA1 SST ST6GAL1 ST7 STK3 SULT2A1 SULT2B1 SURF1 SURF2 SURF4 SURF6 SYNGR4 TAF2 TATDN1 TFIP11 TFRC THPO TNFRSF11B TNK2 TP53INP1 TP63 TRA2B TRAF2 TRHR TRIB1 TRPM4 TRPS1 TSC1 TSKS TTF1 TULP2 UBR5 UCK1 UQCRB VAV2 VPS8 WASHC5 YWHAZ ZFPM2 ZHX1 ZNF175 ZNF350
